Gene lists read by software from the paper's tables and supplementary files (Rummagene). Names were converted to human gene symbols, whatever the organism studied; row order is not kept.

Genes (2278): RNF213, AFP, BCL2, GSTO1, TMEM176B, TMEM259, FGL1, CTCF, TLR2, NOS3, ABCA7, ORMDL3, IER3IP1, C3, MATR3, PRPS2, SFTPC, RPL28, ATP5ME, SEC63, RAB3GAP1, COL10A1, PTRH2, ATF3, GRINA, GSK3B, EPAS1, DYRK1A, CAPN5, IL7, CDH5, WDR82, NHLRC1, TRAP1, BCL2L15, RELA, CHI3L1, RAB1A, VWF, CDKN3, HK2, EIF2B3, TFAP2A, SLC8A1, MYH9, MT-ATP6, TRIB3, FURIN, IL1B, PDX1, RNF13, LGALS1, TMEM100, NCK1, ATXN2, PDGFA, MGRN1, HADHA, NRG1, DNM2, RNF183, CLIC1, FUBP1, HMOX1, RUBCN, POMC, DYSF, IGF2BP2, HSPA1A, ERVW-1, IGF1, POMP, MUC5AC, ELOVL5, POFUT1, CUL5, RPL12, MINPP1, EIF3C, DHCR24, RBM39, CXCL8, CSTB, KAT2A, CXCL5, DDX41, FKBP9, YY1, CASP5, PDE4B, CD44, UBE2I, NDFIP1, PGR, STIM2, LAGE3, CUL3, C3orf70, PIGT, BAD, SMURF1, GNAI3, ABCC1, BST2, BAK1, OTUB1, IL22, ELN, VPS13B, CLTC, CASP4, PPIA, CXCR3, PGK1, SCD, RANBP1, SDF2, TMEM33, ATP2A3, NCEH1, FN1, VPS45, PGAM5, AUP1, PSCA, MPRIP, CALCA, WT1, KIFC1, LRRFIP2, NBAS, TXNDC11, GORASP2, PLA2G6, CRH, HSF1, FDFT1, HRK, OSBPL8, IFNG, PPP1R16B, ARMCX5-GPRASP2, ASL, PSAT1, H2AZ2, ELANE, EIF3E, ARB2A, AKAP8, YTHDF2, TAGLN2, CD109, CYBA, COL2A1, RABL6, CAVIN2, VCL, MARCKS, FASN, SFN, ULK1, ALDH1B1, FUT4, ARRB2, NLRX1, TMX1, PRF1, MUL1, EXOSC7, MAPK3, ETV2, GIMAP5, DEK, NBR1, MSN, HDAC1, SLK, RPS15A, TACC3, WNT1, SRP14, TOMM70, PSMB3, DERL3, HRAS, H2BC3, ERG, CYCS, FCRL5, NR1H4, SNCAIP, TCP1, TRPC1, ATP5MC3, HSPD1, CD81, RUNX2, HNRNPUL1, MYO1C, ZDHHC1, GGT1, DPH5, PDCD6, CRELD2, SLC22A13, LRRK2, NOXA1, ACSL3, ABCG2, TRAF2, AIFM2, RPL19, TUSC3, DDB1, CHM, SLITRK4, GHRL, NPY, RBM25, EIF2B5, S100P, GZMA, APBB1, ENTPD5, POTEE, LRRC59, WWOX, OPTN, TMPO, SERPINB7, AHR, CHEK2, SQSTM1, LPCAT3, HSPA1L, DAB2IP, NOD1, MTMR14, EMC1, DGAT2, APEH, VCAM1, RPL5, GZMK, ANG, NOP58, LONP1, GPHN, XRCC5, FFAR4, EPO, CDK6, BYSL, CRBN, RPL18, PEF1, RPS6, CLGN, WLS, RPN2, XIAP, IDI1, EEF1A1, TUBB4B, TUBG1, STARD7, PSMC4, NAPA, FTO, TFG, E2F1, KLB, MTHFD1, MFN2, ESR1, NPTX1, CDK5, MPL, PABPN1, RAB10, MAPK14, UFSP2, RNF168, MAP4K2, BBS4, PPP1R3C, UBE4B, CYBB, EXOSC5, EXOSC1, STIM1, STAR, CDK1, RNF19B, KRT16, LRP1, ANXA5, USP22, MAP3K7, YIPF5, GDNF, PPP1R9A, BCR, HCRT, PTEN, S100A7, SLC2A4, RPS21, RPAP2, MRPS9, ARID1A, IDH1, PKM, EPHX1, BCL2L11, ABCE1, PPA2, CAP2, KLRG1, SET, GABARAPL1, CHAC2, MAN2C1, NGF, NFYA, FCN3, SIRT7, PPP2R2B, SLC37A4, CASP6, NOTCH1, UGT1A9, MATN3, HDAC6, PGAM1, SP8, COASY, CDH1, SLC39A8, PSMB2, CBX3, CAMK2B, RPL10A, VIM, REL, VAMP7, HSP90AB1, TADA1, IL12A, PRKCD, ATG2B, TF, MMP3, FLOT2, SOAT1, XAF1, ATP13A2, TRPV6, ULBP1, KCTD12, EIF2AK2, NIBAN1, MAGI1, PPP1R15B, SVIP, CTR9, COL22A1, CANX, OPA1, CHMP4B, FICD, SREBF2, FYCO1, NLRP3, REEP5, TRADD, AGXT, ATL3, TRAM1, PLP1, PFDN2, BRAF, CALU, SART3, B4GALT7, TERT, MDM2, PLA2G4A, PPP1CA, ERBB2, POTEF, SGF29, RPLP2, NOP56, DHCR7, SRSF2, MAP3K5, TSPYL5, PKD1, KCNN4, KRT19, ENO1, NPLOC4, ENAH, PDZD8, IFI6, ALYREF, FGF2, GPR4, SRSF6, UCP2, PPT1, UBQLN2, PTP4A1, HIF1A, GSTK1, MAP2K2, CXCL10, SPTLC2, PSMC6, AGR3, SGPL1, SOX2, IFNA1, PSEN2, SHQ1, TAF5L, COL4A2, UGGT1, NFE2L2, JAZF1, HAMP, VDAC1, CXCR1, POMT1, EPHA3, USP10, GBF1, BIRC3, BCL2L10, PFN1, HERPUD1, NLRP1, PPP1R3E, GFPT1, SERP1, MCCC2, CAP1, COPB1, TSC22D3, AIFM1, USP39, IL36A, EREG, ANP32A, BAX, GLT8D2, FBN1, ATP1B1, STAT6, AGXT2, CPB1, BRSK2, EIF2AK3, GJA1, DDX5, AIMP1, DNM1, S100A8, AR, GLOD4, CTNNB1, ITPR3, TRIP13, WFS1, SERPINC1, IL12B, JAK2, RAB9B, GAD2, TTC23L, S100A16, RAB27A, GTF2I, TUBB3, MRPL2, SUPT7L, AGTR1, CEBPA, NSFL1C, CFTR, CAPN2, LARS2, FKBP4, S100A9, SIRT4, CD68, TMEM214, COPB2, C6orf120, TBL2, VDAC2, CYP2B6, AGT, PON1, LTV1, CDK2, ABHD10, AGR2, A2M, OLA1, MAP4K4, AREG, BMP6, FAH, SSR3, PRKACA, CTH, ALPL, PLD3, SRP54, CBL, CAPNS1, RUNX3, TSKU, LEPR, KLHDC10, PSMA3, RPL27A, AK1, TBX2, ERGIC3, SLC35D4, CS, AKR1A1, EEF1G, TP73, RNF185, RFK, LIN28B, DYRK1B, EZH2, TREH, TBCB, BACH2, PIEZO1, UCHL1, CYLD, FBXO17, SENP3, CNR1, IER3, DKK1, PTGS2, SMAD3, SIRPA, RHEB, H6PD, PRDX1, POLG, PA2G4, MAP4, SPECC1L, BID, CSNK1A1, TAPBP, SUMO1, TG, MAP1LC3C, KPNA3, LDHB, SEPTIN7, ERN2, XBP1, APOB, RHBDL3, MAPKAPK2, TGFB1, LCN2, BPNT2, TXNIP, SIL1, PPP3CA, CCT2, ABCA1, DUSP6, UBE2D1, EMC7, SSB, HDAC4, ERGIC2, PON3, EOGT, GDI2, IGF2BP1, SEL1L, POLR3K, RYR3, SAE1, SMARCC1, STUB1, SPHK1, RPS15, EIF2S1, C1QBP, GABRG2, BRCA1, PMAIP1, HSPA1B, NOD2, NNAT, HDAC3, NASP, PIK3R2, TFPI, MCMBP, DBT, ROCK1, MAPK8IP3, CCL7, APC, KLF11, TARS1, CERT1, PPP1R14D, FCRL6, SRRM1, IL32, ADAMTS5, RACK1, NUDT1, DBF4, PTCD1, LDLR, PPIF, UBQLN1, LAMP2, TNFRSF12A, LRP1B, NFYB, PSMG1, HKDC1, TXN, TUBB4A, PARK7, RBX1, CGRRF1, TRIM59, WDR74, FBXO32, SQLE, ADAM10, CAMP, SLC30A8, QNG1, YTHDF3, AKR1C1, PIN1, DPAGT1, IKBIP, UACA, APLN, SRI, TBK1, EIF4E, RDH12, TPI1, HSPA8, RAD23B, INPP5K, SGPP2, FOXO6, GLA, FAS, CUL1, PPARA, MC1R, PRDX2, TMTC3, MSI1, HPN, RUVBL2, KLRK1, CDH3, ALOX15, ERAP2, ATP6AP2, BANF1, SHB, STT3A, QPCTL, CALR, PCSK1, PPP1R3A, AGRP, SIRT6, PMM2, TAF4, SEC61A1, TOE1, TOR1AIP2, STARD4, ERBB3, LACC1, GPSM1, KDELR1, MEF2A, SAR1A, SCYL2, ID1, EEF2, SMARCC2, CXCL2, IRF3, TRPA1, SLC1A5, SH3GL1, TRAF6, PSMD8, PLP2, STAU1, PEBP1, USP7, AKR1C2, PTX3, DLG4, CASP1, AP1G2, WNT3A, TLR3, SHMT2, HNRNPD, ZMPSTE24, TRIM25, STX18, ANXA7, ESD, CCN1, HNF4A, NDUFAF3, TMEM94, PNLIPRP2, RRBP1, SUPT3H, PRNP, PIGS, CREB3L2, UFD1, CEBPG, ADM2, RCN2, RRM1, ACBD3, CTRC, PSMA5, TOLLIP, ELOB, NRBF2, LPIN1, NUS1, EIF3D, MYL6B, CEBPB, TRIM68, ALDH1A1, MAPRE1, APAF1, EIF1AX, AARS1, LIN28A, DAP3, MMP9, SLC2A1, LECT2, CST3, MAP1LC3A, TMEM258, LMO7, KCNN2, GAA, DEPTOR, ATF6, TTLL12, CCT6A, DNAJC12, RPLP0, LOC128125814, BRIX1, GINS2, GPR39, CREBBP, NOL3, PRRC2C, ZNF622, KCNH2, PRDX3, BCL2L1, TAF9, CLCC1, EHD4, TMEM38B, HMGCS1, HSD17B10, CXCL1, CASP9, ERLIN2, DUSP1, PINK1, NR0B2, SOCS3, CDNF, NRAS, RAP1GDS1, DIAPH3, BNIP1, CCND1, GSPT1, H1-6, GLP1R, NONO, RTN1, CD8A, FOS, EIF5B, ENDOG, PIK3R1, ASGR2, DVL2, CAV1, PNLIP, FGF1, ADM, VLDLR, HNRNPAB, MMP13, NFIC, ABL1, RPS6KA3, IRS1, GRK3, RAB21, PCNA, FUS, CCL20, SLC25A22, SEC24D, NOX4, LMNB1, SEC23A, GPC3, ATG2A, YAP1, CHST6, TTN, PDIA5, IL10, GRK2, TOR3A, SNRNP40, PPP1R12A, CBY1, SDF4, QRICH1, GLB1, PRMT1, TCOF1, ANKRD1, HTATSF1, COPS6, SGMS2, SCAP, NCOA1, SRP19, USP34, NCLN, PRKAA1, CD274, CCDC6, SERPINA12, PLIN3, COPA, CDKN1B, RFC1, THBS1, IL6, WNT16, BATF2, CRTC1, HSPB1, TNFSF11, SENP1, EXOSC8, DIS3, NBN, AQP11, SLFN11, SREBF1, SNRNP70, YWHAQ, PSMB8, PICALM, CDC37, SRC, SPX, CCN2, GORASP1, HRC, CSDE1, DNAJC10, NEDD4L, BBC3, RIF1, SERPINH1, UPF1, CSMD1, GNPDA1, GPR85, PHPT1, MYC, SAFB, GNE, IRS2, STAU2, VEGFA, GPAT4, NOTCH3, H2AC21, DELE1, PIK3C3, EP300, SELENOK, CDC27, KHSRP, BAG5, AHCYL1, SLC30A3, P4HA1, MCL1, HDLBP, BECN1, DHX30, PIGR, LETM1, LMNA, MPZ, IRGQ, PFDN1, UBAC2, MMUT, ALB, SERPINF1, STC1, SMIM14, PDCL, ELAVL4, IL10RA, RPL30, PSMC5, MYDGF, GLO1, PNO1, CES1, RASGRF2, MAN1B1, ELAVL2, FLT1, DDX39A, SMPD1, ELAVL1, TMEM208, OCIAD2, MRPS18B, P3H1, EIF1, IFNL4, TIMP1, CUL4B, POP1, H2AX, PPP1CB, KLF16, EGR1, YIPF4, CYP2C19, CREB3L3, ABCC6, TOP1, WRN, STING1, FOXA2, CORIN, ARL8B, IAPP, VHL, PDCD4, MUC2, IL1R1, EPRS1, RETSAT, ATAT1, SMARCA5, FTL, YWHAE, ZFAND2B, TRPC6, CCT3, JUP, TMED4, PITPNB, HNRNPU, MRPL12, HSPA9, CRTAP, MIF, HLA-A, NUPR1, IMPA1, ATG4B, CXCL12, TOR1A, USP5, TMEM238L, SMG8, NR1H2, RPS3, AKAP11, TM9SF4, ART1, GATAD2A, TMEM165, ALDOA, FCRL4, TUBB, CKAP4, SEPTIN5, TAF12, TSLP, PDIA3, PRKDC, GNLY, ELOC, ALDH2, PITRM1, TFE3, TOM1, PPP1R14A, HLA-C, PROC, ATG3, UBE2G1, MYH11, ATG14, PLAGL2, GCLC, MBOAT7, ILF3, MAP1LC3B, RPSA, MAP1B, SP1, CARM1, UBE2J2, DKK3, MAGED1, IL23A, TGM6, TGFBI, GCH1, SIAH1, UBE3C, DDX3X, PPP1CC, EPHB4, KCNE2, CSTA, ZNF331, NMI, CASP8, BCAP31, KCNJ5, PPARD, RABEP1, UBTF, MBTPS1, EGLN2, RAB3GAP2, TFEB, CISH, POLR1C, TP53RK, TPR, SLC1A4, CPSF1, DNAJB11, ZDHHC6, USP14, EIF5, RBMX, SLC30A2, CPE, SECISBP2, EIF5A, IGF1R, ERAP1, TWIST1, SEL1L2, PSMB1, RAF1, ARFGAP2, IGFBP2, TRPV3, TIA1, SLC31A1, CASP3, CDIPT, YBX1, PRDM2, NOLC1, LARP4, ERO1A, UFC1, EEF2K, RPS20, PPP1R3B, JPH3, IKBKB, UXT, STRAP, NCK2, RNH1, UBE2D3, CNGA3, BRCA2, PHB1, DNAJB1, LEP, SLC15A4, MYRF, ZBTB38, SEC16A, SCD5, DFFA, HDAC9, NTPCR, UBA1, NAT10, CD63, LIPA, ARCN1, ROCK2, DAPK3, STMN1, STK25, MYB, HNRNPC, CEBPD, CTSD, TUBB2A, AMFR, F2, RPS27A, QSOX1, FADS1, BOK, ERP27, MYO6, UBE2J1, MAP2K3, SUB1, IRS4, LSG1, RNF152, AHSA1, UBE2D2, PPA1, GALE, H1-2, SLC7A11, FBXO6, SPTSSA, NR1H3, UCP1, PREB, SNRPD2, SLC8A3, ABCG1, CETP, PIM2, G6PC2, KL, CYP2A6, COIL, TNFRSF1A, PRDM1, TMED2, PSMA1, CPOX, LGR5, RRS1, RAB6A, HEATR3, SIRT1, NR5A1, NSMAF, NINJ1, APMAP, BNIP3, PHGDH, PLK2, MRPL39, ZNF91, SNCG, METTL3, HTRA2, EGFR, PEX13, TSEN54, TAF6, KRT2, ERP29, ATP5F1A, KRAS, SERP2, AP3B1, H2AC4, NUP133, TNF, YIPF3, EIF3A, HOXB9, OSGEP, EIF3H, VAPB, SYVN1, ALDH3A2, PRKRA, ORAI1, RTN3, HMGB1, HTT, HNRNPA1L2, BIRC5, XTBD1, ANGPTL8, ABCB7, COL4A1, SDF2L1, TMBIM6, DDRGK1, CALCB, MDH2, HAS3, MSRB3, GANAB, MYL6, DNAJB9, PROS1, EIF4G1, EIF2B1, ASB7, ERLIN1, HSD11B2, PSPC1, HNRNPK, ANKS4B, PABPC1, FABP4, COPZ1, EIF2B4, ZCCHC3, SCARB1, AK2, HAS2, YTHDF1, MAPK13, GJB1, SELENON, ETFA, CLU, NR5A2, DDI2, GALT, IRF4, DCP2, LAMP1, B2M, RBP4, TRPC3, ARRB1, RHBDF1, SND1, EBP, ZNF638, DGAT1, YES1, ATP2A1, INSIG1, CAT, NFKB1, GUCY2C, MYO1D, MSTN, TXNDC17, PCK2, GLT8D1, TLR8, RPL15, EEF1A2, MBTPS2, RCE1, ATP2C1, NPM1, PIK3R4, PLK4, LRPAP1, ATG16L1, CEMIP, HDAC2, METTL14, MAN1A2, WDR45, SRSF3, SRXN1, SOD1, EIF3M, CCT5, MAGT1, TUT1, RPLP1, SNRPD3, ECHS1, PSMA7, YWHAG, MRPS6, SLC8A2, KCNIP1, FLYWCH2, AURKA, SEM1, SPP1, PPP1R8, TRIM13, INS-IGF2, CNP, NUCB2, SEC61B, RAMP2, TAF6L, CCPG1, H1-1, DAD1, RPS27, EZR, SAA1, GBA2, DAXX, DDX60L, ARFGAP1, PPP2CB, EIF2S2, PSMB6, MRPL19, KPNB1, MSI2, CHUK, PIK3CA, PORCN, RO60, ERN1, ALPP, PPP1R14C, DNAJB12, CA4, THBS4, RPL8, IST1, ANP32B, CCDC88A, BIK, FBXO27, MRPS31, ATF6B, ARG1, UBA52, RRAGC, RRP12, MTHFR, ATF2, UFL1, CKB, RAB7A, SPTAN1, RPL3, IRF1, ZC3HAV1, RIPK1, CFL1, MYBBP1A, IRGM, LAMP3, GPX8, SERPINB5, SPRN, APOH, GPD2, PPP2R1A, CCT4, ATP6V1F, PPP1R13B, PSME3, NELL2, PSMD2, MANF, CEL, TES, SF1, FAR1, GDF15, CAPN1, RBP3, NUDC, MYH6, FNDC5, UFM1, CLEC4E, KAT2B, SLC7A1, ACAT2, GFAP, COPS8, FGF23, MAPK9, SRPX, SLC30A5, GRIN2B, RIPK2, UBE3A, GRIN2A, WNT5A, TLR7, RESP18, DISC1, RARA, TPM1, TP63, TBX21, COG5, SKAP2, TSC2, CSE1L, ZNF99, MOV10, EDEM2, DERL2, SRF, EIF2B2, TCF25, PRRC2A, CGAS, NQO1, OIP5, CHRNA7, ROR2, CASP12, RARRES1, CAMK2A, DNAJA2, MYH10, PROKR2, PTPN1, NMNAT2, CLOCK, SF3A3, FAM120A, BAG6, NUCLEOLIN, RYR1, CDK5R1, RAC1, HNRNPM, APRT, LMAN1, G6PC3, MKNK1, COPG1, PPARGC1A, EXOSC6, DDX39B, ANXA3, WTAP, SPARC, RPL14, MFSD2A, APP, SRP9, TRIM21, INS, MLXIPL, PPP1R3D, NACA, SELENOP, PPP1R12C, GPX7, STIP1, RPS28, TTR, MAP3K14, SLC25A4, GABARAPL2, VMP1, RTCB, BDNF, ATM, LGALS3, BGN, ATXN7L3, PHB2, DEGS1, LRBA, CAMK2G, PLOD3, F7, TGFB2, RPS18, CEP85L, NT5DC1, CPA1, PHLDA3, JUN, ERCC6, UQCRFS1, PTGES3, PARN, MRPL11, SCARA3, TMEM117, NGFR, PPP1R3G, POSTN, GPR37, VDR, PDIA6, CHRM3, PLS3, SPINK1, PPP1R15A, BSG, SP2, ALG2, USP25, RBM3, COX6B1, CCT7, ATG9A, RPA3, TARDBP, FAP, FOXJ2, DIABLO, SFPQ, MICA, DNAJB14, DLX5, FLAD1, NCOA3, RPL7, RPL11, MPST, SUCLG2, PURA, UBC, SMURF2, HES1, EIF3L, CDKN2A, ERP44, TADA3, RAI14, ATF1, MIOX, ACTA1, SMAD2, NCOA2, RPS2, CHRNE, TFRC, MSBP1, VCP, NCBP2, SLC12A2, GPAA1, OGT, BACH1, NCAM1, USF3, HYOU1, NFKBIZ, HNF1A, LAPTM4A, IPO5, SRSF7, CNBP, IFNB1, FGF21, SIRT3, C1QTNF3, ATG5, RCN1, SUPT20HL1, C1QTNF12, PPARG, TUBA1B, CRKL, RPL36A, RAB14, OXTR, PPP2R2A, TGM2, RTCA, USP9X, CREB3, CLPTM1L, EIF2A, HNRNPR, UBXN4, IL2, BAG3, CDA, HADHB, HM13, AKR1B1, YWHAH, GSR, SF3A2, TRPV1, RNF186, BZW1, PSEN1, PTPN11, TSC1, PCBP2, ADPGK, FOXO1, KLF6, MAPT, CACYBP, DSG4, GALNT6, CCND3, IFNAR1, DAPK1, MSBP2, USP35, RPL34, CHERP, HPSE, PIK3CD, ATP7A, NNT, GALNT2, TCF19, BACE1, OLR1, SPTLC1, SESN2, LARP7, RPL4, PPIB, IBTK, TPRKB, STC2, DNAJC3, TEX2, ASNS, MDH1, PRSS1, DDIT3, U2SURP, HSPA13, ATXN7, GJB2, PRKCI, RPS19, DRD3, TXNRD1, TEX10, SYNCRIP, SLC45A2, DSPP, HERPUD2, RNF182, SYNRG, NDRG2, C1GALT1C1, ANKFY1, UBE2S, RETREG1, CAPZA1, COMT, MGST1, CASP2, CHAC1, TXNDC5, GBA1, TXNDC12, SNRPB, RHOA, FBXO11, RALYL, EXOSC2, SIGMAR1, GLUD1, CASP7, SCYL1, UCHL5, TTLL6, EXOSC9, RPS6KA1, SACM1L, FADD, PAWR, GRP, ACLY, RASGRF1, EXOSC4, RAB1B, SCAMP5, SUMO2, SERPINB4, PAFAH1B2, RHO, MAGEH1, KAT5, NPHS1, PARP16, PSMD1, STK26, NR1I2, AKR1C3, MICU1, HSD17B4, TULP1, DLG3, ALS2, APOL1, RUVBL1, CGA, PUF60, ORAI3, SEC62, NME1-NME2, NFYC, ZC3H12A, SEPSECS, CXCR4, NFE2L1, TIMM13, ATG7, ATAD3A, ATF4, CALHM1, VMA21, HNRNPF, TNFAIP6, CERS6, TNFSF13, SAMD8, RBM8A, PON2, CDK5RAP3, CSF3R, TKT, ANXA2, TRAF3, PLOD2, RNF5, USP19, CREBZF, EPG5, ESYT1, HLA-B, HSP90AA1, FCF1, EPM2AIP1, RRP1, SERPINB1, DHDDS, EPHX2, CAVIN1, GRM3, FCGR2B, H1-3, CREB3L1, SLC39A14, MGAT5, ASS1, TRRAP, GCN1, PRPS1, INHBE, CCT8, DDOST, AHSG, GRN, PRDX4, SBDS, TGFB3, PPP1R2, BIRC2, SAFB2, FLII, PPP1R1A, IGFBP1, ILF2, C9orf72, SLC27A4, RPL6, H4C16, DYNC1LI2, PRKN, HARS1, BHMT, CDKN1A, UBE2N, UTS2, SFTPA2, TRB, PCNT, ACTN1, SF3B3, P4HB, TMEM67, RINT1, SLC30A10, STK11, ATG13, CIRBP, CBS, SRSF9, GPAT3, ATP2A2, IL17A, ETS2, USO1, PPP1R1C, PLK1, SMPD4, ALDH9A1, PRKAR1A, TTF2, CLPP, MTDH, LBR, PARP1, SEC23B, OMA1, MED25, ATG12, PDIA2, KCNJ11, EPM2A, GYS1, CARD14, INHA, CAV3, DDX3Y, RGS16, PSMB5, JDP2, GIP, JAGN1, PRPF8, RPS13, GRPEL1, KAT6B, RPS6KB1, PSMD14, FOXD3, RYR2, PIGBOS1, OS9, CLPB, FGF19, MIA2, DNM1L, MARCHF5, ATR, ENC1, PCSK9, WDR77, PPP2R5C, CEMIP2, ST3GAL4, APOE, UBA5, FLOT1, H1-5, IL38, RXRA, SLC30A6, DIO2, PPP2CA, TM7SF3, CREB1, IDE, CCL2, KLK4, MAP1S, PSMD10, PDIA4, DLG1, DUSP10, MYOCD, RHBDD2, UVRAG, NGLY1, AGER, RNF114, WASF3, CFLAR, MAPK1, SERPINA1, MAP2K1, SGK1, GADD45A, ATP1A1, KHK, YWHAZ, RNF103, PPIL1, ENY2, CFAP20, TIPRL, SHH, TP53, HSPB2, IL37, RNFT1, CTSC, POMGNT2, CDV3, PPP1R3F, LDHA, FAM20C, HFE, ENAM, IRAK2, STX17, AKT1, EVC, RPL35, TMEM43, PSMD4, ZACN, EMC8, ANGPT2, KRT10, ERMP1, CFP, UBB, SERINC3, TTC27, EIF2AK1, WBP11, PDCD1, WEE1, CYP1A2, SIAH2, FKRP, CBLB, CALB1, ARHGDIA, PHLPP2, EMD, HNRNPA1, SLIRP, EHMT2, PCMT1, ADIPOQ, PIK3CG, GAPDH, UCN, MUC1, REG1A, HPRT1, CCNA2, SOD3, AKR1B10, CD36, COL4A3, ATE1, ACE2, CASC3, RPL26, RPL39, RPL22L1, ALOX12, STAT3, RPS16, FOXO3, TAOK3, RASSF5, MRPS28, STARD5, SLC33A1, TLR9, HMGCR, UMOD, TRPM2, KIF27, HSPA5, KRT23, RPS10, TNFAIP3, TAF2, TEX264, DUSP5, ATP5MG, IL15, RPS11, KDM4B, APPL1, ASPH, XXYLT1, UBR3, CLSPN, RTN4, SEC31A, LYZ, FABP5, EIF3F, TLR4, MMP17, PTPN2, PHLDA1, EXOSC3, DERL1, PIGK, PPP1R14B, CREBRF, CHMP1A, UBE2G2, ABT1, PCYT1A, AP3M1, TAF5, ACO1, GNL2, TUBB6, HSP90B1, TSN, MAP2K4, EDN1, MYH14, IL6ST, FAM3A, SHC1, HDAC5, TNFRSF10B, APLNR, GSTP1, EIF4B, SNCA, CD40, SF3B5, KRT5, RBM14, KEAP1, SUCLG1, BPNT1, ROS1, PDK1, ERLEC1, SHBG, CCDC47, PPP1R10, RSPO2, NR4A1, ITPR1, TPT1, NR3C1, SLC39A7, IL24, IRAK4, PTPA, MTTP, BSCL2, GLRX3, TAB1, TNFRSF10A, APOA1, FITM2, NMT1, MSRB1, MET, COMP, RPL7A, HEY1, DCN, TAF10, UQCR10, CCL8, IL11, POR, CDC20, NIPSNAP2, SF3A1, TBC1D1, CLIC4, G6PD, PLN, KLF9, INSIG2, ZFYVE27, CRELD1, TNFSF13B, GAK, PPP1R7, SNRPA1, MAP1A, CDC42EP1, PSMD6, FKBP8, SKP1, NUCB1, PCSK6, BICD2, S100G, MYOC, CA2, SYT13, SLC38A2, ESR2, POMT2, SELENOS, MT1E, HP, TADA2B, EIF3B, CIP2A, NFX1, LYAR, NDUFS4, CYB5R4, MAGEA3, CYP2E1, ATG4A, NR1I3, EIF2AK4, RPA1, TAF8, ATP6V1A, PTGR1, BAG1, HLA-DRB1, DROSHA, CTBP2, SPHK2, GRIN1, SNX3, GALC, ACTL6A, MAPK8, RPL13, STAT5A, KRT14, H1-4, EDEM1, PRKAB1, ACACA, CTSB, STK3, IL33, DHRS7, PCNP, PSMA6, CES2, H3C1, EIF4EBP1, C1QTNF9, TNFSF10, NME1, HTRA1, P2RX7, HDGFL2, PRKAA2, TCF7L2, INSR, MGAM, COLEC12, SLC6A2, PML, GSK3A, CHKA, FNDC3B, PTGER2, HEY2, NDRG1, FGFR4, BRD4, DMP1, ADAM17, FOSL2, CAND1, SSR2, GABARAP, GADD45GIP1, STAT1, GNAI1, SYS1, RBBP4, RHBDD1, MRPL1, TANGO2, PNPLA3, ALOX5, ADRM1, FLNA, CITED1, CCL5, RECK, RPN1, SREK1IP1, USP15, CSNK2A1, IGF2BP3, ATF5, IGF2, MTOR, YWHAB, IFNAR2, LYN, TOX3, ADNP, CCDC170, TUFM, SGK3, NPHS2, CDK4, GH1, KLC1, SEPTIN4, BLOC1S1, P4HA2, MRPL52, BMP2, ALG1, BABAM1, EEF1D, NOS2, BAG2, RUNX1, ALK, PHLPP1, KDR, SNTA1, PSMG2, MX1, SLC6A3, SPOP, SEMA4A, DHX9, PRKCA, DDX21, TUG1, TLR10, MAGOH, SGPP1, PFKFB3, GPX1, BACE2, CDKAL1, GFER, SUPT20H, RPL24, CCDC88B, WBP1, HSPA4
Column: Table_1.csv--endoplasmic_reticulum_stress_related_genes

Genes (9): AGRP, FAM20C, ZNF91, GAPDH, NELL2, BIRC3, SNCA, CDA, MT1E
Column: Table_3.docx-0-Gene_name

Paper: PMC10808546
